Paper: PMC9219127
Gene lists read by software from the paper's tables and supplementary files (Rummagene). Names were converted to human gene symbols, whatever the organism studied; row order is not kept.

Column: 12872_2022_2719_MOESM5_ESM.xlsx-Sheet1-Table_S2_Differentially_expressed_ferroptosis-related_genes_between_in_two_different_subtypes_of_CAD_based_on_limma_R_package
Caption: up-regulated and 1708 genes were down-regulated. Additionally, 43 DEGs were ferroptosis-related genes (Additional file **5**)  Additional file 5: Table S2. Differentially expressed ferroptosis-related genes between in two different subtypes of CAD based on "limma" R package
Genes (43): HSPA5, MIF, TNFAIP3, EGLN1, ATG3, MTDH, HIF1A, MAPK1, MAP1LC3B, BACH1, MAPK14, CD44, NFE2L2, GUCY1A1, PIK3CA, TMBIM4, BECN1, PEBP1, NCOA4, MAP3K5, CASP8, IDH1, STAT3, MYC, ALOX15B, HMGB1, SLC38A1, ISCU, ATP5MC3, TLR4, RPL8, GCH1, SAT1, PGD, FTH1, PCBP1, ACSL1, BID, ZFP36, BMAL1, SCP2, VDAC2, LAMP2

Column: 12872_2022_2719_MOESM4_ESM.xlsx-Sheet1-Table_S1_List_of_156_ferroptosis-related_genes
Caption: FerrDb website (http://www.zhounan.org/ferrdb/index.html). The confidence levels of genes involved in ferroptosis were assigned to **4**  Additional file 4: Table S1. List of 156 ferroptosis-related genes
Genes (155): IDH1, MIF, EMC2, RIPK1, ZFP36, ATG13, ACSL4, CA9, TGFBR1, ACSL3, ZEB1, LAMP2, BAP1, NEDD4, NOX4, SCP2, ELAVL1, ABCC1, CASP8, NFE2L2, HSPA5, SLC7A11, HMOX1, TNFAIP3, MYB, MAPK8, YAP1, NCOA4, BID, SLC11A2, BECN1, PRNP, GOT1, FTL, CS, CHMP5, MAP1LC3B, VDAC3, NFS1, MAPK9, ALOXE3, MT1G, MTOR, ALOX12B, CHAC1, CAV1, EGLN1, PCBP1, GUCY1A1, EPAS1, CFTR, ISCU, ACSL6, CDKN1A, LPCAT3, ULK2, HIF1A, HSPB1, FH, TP53, GCLC, PGD, GPX4, CP, EGFR, ALOX15, SLC39A14, RPL8, ACVR1B, SQSTM1, IREB2, TMBIM4, MTDH, STAT3, NF2, KEAP1, ATG3, ATG7, LONP1, SLC38A1, MAPK14, MAPK1, LPIN1, G3BP1, CISD1, ALOX12, SOCS1, SLC1A5, MAP1LC3C, MUC1, AKR1C1, IFNG, MDM2, ULK1, SLC3A2, SLC39A8, SCD, ALOX15B, FLT3, CD44, HMGB1, PRDX6, PIK3CA, DPP4, TF, NQO1, CHMP6, RB1, CDO1, GCLM, ATG5, PEBP1, PCBP2, GCH1, HELLS, VDAC2, ENPP2, PML, ATP5MC3, FADS2, TIGAR, YY1AP1, TLR4, CYBB, TP63, ALOX5, PANX1, CARS1, ATM, PHKG2, CBS, NGB, ITGA6, ACSL5, BMAL1, STEAP3, MAP3K5, FTH1, PRKAA1, ATF4, AURKA, MYC, CDKN2A, BRD4, TFRC, PRKAA2, ACSL1, ACSF2, MAPK3, SRC, G6PD, BACH1, PRC1, SAT1, ATF3

Column: 12872_2022_2719_MOESM9_ESM.xlsx-Sheet1-Table_S6_ferroptosis-related_genes_identified_by_least_absolute_shrinkage_and_selection_operator_LASSO_regression
Caption: different subtypes of CAD, LASSO regression method was used. 16 ferroptosis-related genes (Additional file **9**)  Additional file 9: Table S6. Ferroptosis-related genes identified by least absolute shrinkage and selection operator (LASSO) regression
Genes (16): ATP5MC3, FTH1, PCBP1, ACSL1, PIK3CA, VDAC2, SCP2, RPL8, BACH1, HIF1A, TNFAIP3, ZFP36, MIF, MAP1LC3B, CASP8, MTDH
